Paper: PMC4932196
Gene lists read by software from the paper's tables and supplementary files (Rummagene). Names were converted to human gene symbols, whatever the organism studied; row order is not kept.

Column: ncomms12114-s8.xls-Sheet0-Molecules
Caption: Supplementary Data 7This file demonstrates the result of Ingenuity Pathway Analysis by using the common deregulated genes and proteins in F0H, F2H and F2T
Genes (12): ACTN4, ALDOA, AP1G1, CDK2, EIF3E, HAT1, LMNB2, MAPK9, PIM1, PPM1D, PTK2B, TPM1

Column: ncomms12114-s4.xls-DEGs-GeneSymbol
Caption: Supplementary Data 3This file shows the differentially expressed genes and overlapped DEGs in F0H, F2T and F2H
Genes (687): AASDH, ABCA1, ABCA2, ABCB6, ABCB8, ABCC5, ABCC8, ABCD2, ABCG2, ABHD8, ACE, ACSL1, ACSL5, ACTN2, ADCY2, ADCY8, ADGRL2, ADGRL3, ADGRV1, ADH1A, ADPRH, AGO3, AGTRAP, AIFM3, AIRE, AKIP1, ALDOA, ALG5, ANAPC5, ANO10, ANO4, ANO9, AP4S1, AP5M1, APBA2, APBB2, APLF, APOD, APOL3, APOOL, AQP1, AQP4, ARAP3, ARF3, ARF6, ARL4C, ARL6IP5, ARMC2, ARSG, AS3MT, ASGR2, ASZ1, ATF5, ATG4D, ATG9A, ATR, ATRIP, BBS4, BCAR1, BCL10, BECN1, BHMT, BICD2, BIN3, BIRC2, BLVRB, BMP2, BMPER, BNC1, BNIP3, BOD1, BPI, BRCA1, BSCL2, BTK, C1D, C1QB, C1QL3, CAMKV, CAP2, CAPG, CBX2, CCDC88C, CCL25, CCN1, CCN6, CD109, CD2, CD209, CD2BP2, CD302, CD44, CDC42BPA, CDK10, CDON, CDV3, CEBPD, CEBPG, CEP162, CEP57, CEP70, CEP72, CERS2, CGNL1, CHD4, CHD6, CHERP, CHIA, CHIC2, CHRD, CHTF8, CIB3, CIDEB, CILP, CISH, CLCN2, CLIC2, CLIC5, CLNK, CLYBL, CNDP2, CNTD1, CNTN1, CNTN4, COMT, COQ5, COQ7, COQ8A, CPEB2, CPXM1, CREB1, CRHBP, CRHR2, CRYAB, CSDE1, CSMD2, CSMD3, CTBP1, CUTA, CXCR4, DAW1, DBF4B, DBNL, DCAF4, DCAKD, DCC, DCP1A, DCTN6, DDIT4, DDX10, DDX17, DDX31, DECR1, DEGS2, DGKB, DGKE, DIS3, DKC1, DLK1, DMC1, DNAI4, DRAM1, DSE, DSG1, DTD1, DUS1L, DYNC2I1, DYRK2, DYSF, EAPP, EBF3, ECM1, EDN1, EEF1A1, EFEMP1, EHMT2, ELK1, ELOA, ELOVL6, EME2, EMG1, EMP2, ENOX1, ENPP2, EPCAM, EPHA2, EPHA6, ERCC1, ERCC3, ERO1B, ERVW-1, ESCO1, ESPN, ESRRG, ETV1, ETV4, ETV6, EVC2, EVI5L, EVPL, EXD1, FADS2, FAM20C, FANCM, FAS, FAT4, FBXW12, FCER2, FCGBP, FCRL5, FEZ1, FGD4, FGF13, FGF14, FHL1, FLNC, FLOT2, FMN2, FMO1, FMR1, FN1, FNBP4, FNTA, FOLR2, FOS, FOXJ3, FOXK1, FOXN2, FSCN2, FSHR, FZD3, G2E3, GALC, GAN, GAS1, GATD3, GBA3, GFPT1, GFRA4, GGH, GGT1, GHITM, GIN1, GLDN, GLI2, GLTP, GMPR2, GOSR1, GP2, GPC6, GPR4, GPX6, GRB2, GRHL2, GRIA1, GRIA4, GRM2, GRM6, GRM8, GSG1L, GSKIP, GTSF1, GUCY2F, HAGHL, HBA1, HEBP2, HELLS, HEY1, HIPK1, HIPK2, HIPK3, HK2, HKDC1, HLTF, HMCN1, HMGA2, HMGB2, HMGCL, HMOX2, HNMT, HOMEZ, HPDL, HSPA8, HSPA9, HUWE1, HYAL3, ICMT, ID4, IDS, IFRD1, IFT20, IFT54, IGFN1, IGSF3, IKZF3, IL12A, IMP3, INPP5D, INSR, IQCB1, IQCE, IQCH, IRF3, IRF4, IRF7, ISM1, ITCH, ITIH2, ITIH5, ITPKA, IVD, JADE1, KCNE4, KCNH1, KCNH5, KCNH7, KCNN2, KCNN3, KCNQ1, KCP, KCTD5, KDM6A, KHK, KHSRP, KIFC3, KLHL4, KLK2, KMT2C, KRT8, KRT84, LALBA, LAMA2, LAMA3, LAMA4, LAMB1, LAMB2, LAMP1, LARP4, LAT2, LDLRAP1, LGI3, LGMN, LHX5, LIMK1, LIMS1, LIPE, LLPH, LMLN, LRP1, LRP1B, LRP2, LRRK2, LTBP3, LYN, MACC1, MAFB, MAGI2, MAMDC4, MAML3, MAPK8IP3, MARCO, MARK4, MAST1, MAST3, MCAT, MCM4, MCM8, MCTP1, MDN1, MECR, MED22, MED24, MED8, MEF2A, MEGF6, MEP1A, MFAP2, MIF, MITF, MLLT10, MMEL1, MOB2, MORC3, MPP3, MPRIP, MRC2, MSMP, MTCL3, MTMR7, MTOR, MTPAP, MX1, MXD4, MYADM, MYB, MYLK4, MYO15A, MYO1C, MYO1E, MYO1H, MYO5B, MYO5C, MYO9A, MYO9B, MYOF, MYOM1, MYOZ2, MYT1, MYZAP, NAA40, NAGA, NAT8, NCAM1, NCAN, NCOR2, NECTIN3, NET1, NEURL1, NEXN, NID1, NIM1K, NISCH, NLRC5, NLRP3, NMRK1, NOCT, NOL8, NOM1, NPAS3, NR2E3, NR5A2, NRSN1, NTMT1, NUDT8, OAT, OBSCN, OPA1, OSBP2, OTOF, OTOG, OTOGL, OTUB1, OVCA2, PAFAH1B1, PALB2, PALLD, PALM, PALMD, PANK1, PANK2, PANX1, PAQR6, PARVA, PARVB, PARVG, PCGF3, PCNT, PDE1B, PDE7B, PDE8B, PDGFC, PDK2, PDP1, PEMT, PEX12, PEX3, PEX5, PGAP2, PGK1, PGM2, PHC2, PHC3, PI16, PI4KB, PIF1, PIGG, PIGH, PIM1, PLAAT3, PLAUR, PLCH1, PNKP, PNMA1, POGK, POGZ, POLR2C, POSTN, PPIF, PPM1D, PPP1R12A, PRDX5, PRKAG2, PRLR, PRSS3, PTK2B, PTK7, PTN, PTPRD, PTPRM, PTPRQ, PUDP, PXK, QSOX1, RAB15, RAB23, RAB4B, RAPH1, RASA2, RASEF, RBPMS, RCCD1, REC8, REEP5, RELN, RFX1, RGS1, RGS18, RGS3, RIDA, RIMS2, RIPK2, RND1, RNF14, RNF141, RNF32, ROBO2, RPRD2, RPS4X, RSPH3, RTEL1, RYR1, RYR2, RYR3, SAFB2, SALL2, SAMD3, SAT2, SATB1, SC5D, SCEL, SCML4, SCN8A, SELENON, SEPTIN5, SEPTIN9, SEZ6, SGIP1, SGMS2, SH2D7, SHF, SHH, SIAH2, SLC24A1, SLC30A7, SLC31A2, SLC37A2, SLC43A2, SLIRP, SLIT3, SMAD9, SMC6, SMG5, SMUG1, SMYD5, SNAI1, SNED1, SNW1, SNX10, SNX16, SNX18, SOS2, SOX6, SPART, SPDEF, SPTBN1, SRRT, SSPN, SSX2IP, ST18, STAB1, STAB2, STAG1, STAR, STS, STX5, SULT6B1, SV2A, SVEP1, SVIL, SYCP3, SYNE1, SYT16, SYT7, SYTL2, TAAR1, TAF11, TAF4, TAGAP, TAL1, TANC2, TANK, TBC1D32, TBPL2, TCF12, TDG, TECTA, TENM3, TERF1, TERF2, TESK1, TEX2, TEX30, TFEB, TGFB3, TGM5, THAP1, THOC7, THSD1, THSD4, TIAM1, TIGD1, TIMM44, TIMP3, TLE5, TLN2, TLR2, TLR3, TMC2, TMC7, TMCC1, TMCO6, TMED1, TMPRSS15, TNIK, TNS2, TOB1, TPM1, TRABD2A, TRAK1, TRAM2, TRIM9, TRIP10, TRIP6, TRMT1, TRPC6, TSHR, TSLIG1, TTC16, TTC22, TTC24, TTC28, TTC29, TTLL1, TWF2, TXNIP, UBR4, UBR7, UCKL1, UMPS, UNC79, UQCC1, URGCP, VAMP2, VCAM1, VEZF1, VGLL4, VIPR2, VLDLR, VMO1, VRK2, VSTM4, VWA7, WDR26, WDR49, WHRN, WIZ, WNK1, XCR1, YPEL5, ZBED4, ZBED5, ZFPM1, ZMAT4, ZMYM4, ZNF592, ZP4, ZPLD1

Column: ncomms12114-s4.xls-Important_genes_in_venn_diagram-elements
Caption: Supplementary Data 3This file shows the differentially expressed genes and overlapped DEGs in F0H, F2T and F2H
Genes (369): AASDH, ABCA1, ABCB6, ABCB8, ABCG2, ABHD8, ACE, ACSL5, ACTN2, ADCY8, ADGRL2, ADGRL3, ADGRV1, ADH1A, AGO3, AIFM3, AIRE, ALDOA, ALG5, ANAPC5, ANO4, ANO9, APLF, APOD, ARAP3, ARL6IP5, ARSG, ASZ1, ATG4D, ATG9A, ATR, BBS4, BECN1, BICD2, BIRC2, BNIP3, BPI, BRCA1, C1D, CAP2, CCDC88C, CCL25, CCN1, CD109, CD2BP2, CDC42BPA, CDK10, CEBPD, CEP162, CERS2, CGNL1, CHD4, CHD6, CHERP, CHRD, CHTF8, CIB3, CIDEB, CILP, CISH, CLIC2, CLIC5, CNDP2, CNTD1, CNTN4, COQ5, COQ7, COQ8A, CPEB2, CPXM1, CRHBP, CRHR2, CSDE1, DBF4B, DBNL, DCC, DDIT4, DDX17, DDX31, DEGS2, DGKB, DGKE, DIS3, DMC1, DRAM1, DTD1, DYNC2I1, DYSF, EAPP, EBF3, ECM1, EFEMP1, EME2, EMP2, ENOX1, ERCC3, ERO1B, ERVW-1, ESPN, ESRRG, EVC2, EVPL, FADS2, FANCM, FAS, FAT4, FCER2, FCGBP, FCRL5, FEZ1, FGF14, FHL1, FLNC, FLOT2, FMR1, FN1, FNBP4, FNTA, FOS, FOXK1, FSCN2, FZD3, G2E3, GAN, GAS1, GBA3, GGH, GIN1, GLDN, GLI2, GP2, GPR4, GRIA1, GRIA4, GRM8, GUCY2F, HIPK1, HIPK2, HLTF, HMCN1, HMGB2, HMGCL, HMOX2, HNMT, HOMEZ, HSPA9, HUWE1, IFT54, IGFN1, IKZF3, IL12A, INSR, IQCH, IRF3, IRF4, ISM1, ITCH, ITIH2, ITPKA, JADE1, KCNH1, KCNH5, KCNH7, KCNN2, KCNN3, KCNQ1, KDM6A, KIFC3, KLK2, KMT2C, KRT8, LAMA2, LAMA3, LAMB1, LAMB2, LGI3, LHX5, LIMK1, LLPH, LMLN, LRP1, LRP1B, LRP2, LTBP3, MACC1, MAMDC4, MAML3, MARCO, MARK4, MAST3, MCM4, MCM8, MDN1, MECR, MED24, MEGF6, MEP1A, MFAP2, MITF, MMEL1, MOB2, MPP3, MPRIP, MRC2, MTCL3, MTMR7, MTOR, MX1, MXD4, MYLK4, MYO15A, MYO1E, MYO5B, MYO5C, MYO9A, MYO9B, MYOF, MYOM1, MYOZ2, MYT1, NAT8, NCAM1, NCOR2, NID1, NIM1K, NLRC5, NLRP3, NMRK1, NR5A2, NRSN1, NTMT1, NUDT8, OBSCN, OPA1, OTOF, OTOG, OTOGL, OVCA2, PAFAH1B1, PALLD, PALMD, PANX1, PAQR6, PARVA, PARVG, PCNT, PDK2, PDP1, PEMT, PEX3, PGM2, PHC2, PIF1, PIGG, PIGH, PIM1, PLAAT3, PLCH1, PNKP, PNMA1, POGK, POGZ, PRKAG2, PTN, PTPRQ, PUDP, PXK, QSOX1, RAPH1, REC8, RELN, RGS3, RIMS2, RIPK2, RND1, RNF14, RNF141, ROBO2, RSPH3, RYR1, RYR2, SAFB2, SALL2, SAMD3, SAT2, SATB1, SCML4, SCN8A, SELENON, SEZ6, SH2D7, SHH, SLC24A1, SLC37A2, SLC43A2, SLIRP, SLIT3, SMAD9, SMC6, SNAI1, SNW1, SNX10, SOS2, SPART, SPTBN1, SRRT, SSPN, ST18, STAB1, STAB2, STAG1, STS, SVEP1, SYCP3, SYNE1, SYT16, TAAR1, TAF11, TAF4, TAGAP, TBC1D32, TBPL2, TCF12, TDG, TECTA, TERF1, TERF2, TESK1, TEX30, TFEB, TGM5, THOC7, THSD1, TIGD1, TLN2, TLR2, TMC2, TMC7, TMPRSS15, TNIK, TOB1, TRAM2, TRIM9, TRMT1, TRPC6, TSHR, TSLIG1, TTC16, TTC24, TTC28, TWF2, UBR4, UCKL1, UMPS, UNC79, URGCP, VCAM1, VMO1, VSTM4, VWA7, WDR49, WHRN, WIZ, XCR1, ZBED4, ZBED5, ZMYM4, ZP4, ZPLD1

Column: ncomms12114-s4.xls-Important_genes_in_venn_diagram-elements_1
Caption: Supplementary Data 3This file shows the differentially expressed genes and overlapped DEGs in F0H, F2T and F2H
Genes (503): A2ML1, ABCA2, ABCC5, ABCC8, ABCD2, ACAD8, ACOT1, ACSL1, ACSL5, ADCY2, ADGRL3, ADGRV1, ADH1A, ADPRH, AGO3, AGTRAP, AIFM2, AIFM3, AKIP1, ALG13, ALS2, ANK2, ANO10, AP4S1, AP5M1, APBA2, APBB2, APOL3, APOOL, AQP1, AQP4, ARF3, ARF6, ARL4C, ARMC2, ARNT2, AS3MT, ASGR2, ASH1L, ATF5, ATRIP, AXL, BCAR1, BCL10, BCL6, BHMT, BIN3, BLVRB, BMP2, BMPER, BNC1, BOD1, BPTF, BRWD3, BSCL2, BTK, C1D, C1QB, C1QL3, CALD1, CAMKV, CAPG, CBL, CBX2, CBX6, CCL25, CCN6, CCP110, CD109, CD2, CD209, CD302, CD44, CDC42, CDC42BPB, CDON, CDV3, CEBPG, CEP57, CEP70, CEP72, CFAP46, CHD4, CHIA, CHIC2, CHRD, CHUK, CIC, CLCN2, CLIC5, CLNK, CLSTN1, CLYBL, CNTN1, COMT, CPN2, CREB1, CRHBP, CRYAB, CSMD2, CSMD3, CTBP1, CUTA, CXCR4, DAW1, DAXX, DBF4B, DCAF4, DCAKD, DCP1A, DCTN6, DDX10, DDX3X, DDX42, DECR1, DEGS2, DKC1, DLK1, DNAI4, DOT1L, DPP10, DSE, DSG1, DUS1L, DYRK2, EDN1, EEF1A1, EHMT2, ELK1, ELK3, ELOA, ELOVL6, EMG1, ENPP2, EPB41, EPCAM, EPHA2, EPHA6, EPHB3, EPHB4, EPN1, ERAP1, ERCC1, ERO1A, ESCO1, ETV1, ETV4, ETV6, EVI5L, EVPL, EXD1, EXOC6, FABP9, FAM20C, FAS, FBXW12, FCER2, FCGBP, FGD4, FGF13, FHL1, FLRT2, FMN2, FMO1, FMO5, FMR1, FN1, FOLR2, FOS, FOXJ3, FOXN2, FOXP2, FREM2, FRY, FSHR, FZD3, G2E3, GALC, GANAB, GATD3, GFPT1, GFRA4, GGT1, GHITM, GLTP, GMPR2, GOSR1, GPC6, GPX6, GRB2, GRHL2, GRIK2, GRM2, GRM6, GRM8, GSG1L, GSKIP, GTSF1, HAGHL, HBA1, HEBP2, HEG1, HELLS, HELQ, HEY1, HIPK1, HIPK2, HIPK3, HK2, HKDC1, HMCN1, HMGA2, HOOK3, HPDL, HSF2, HSPA8, HYAL3, ICMT, ID4, IDS, IFRD1, IFT20, IGSF3, IL12A, ILF3, IMP3, INPP5D, IQCB1, IQCE, IRF7, ITIH5, ITPKA, ITPR2, IVD, JMJD6, JPH1, KANK4, KCND3, KCNE4, KCNN2, KCP, KCTD5, KDM6A, KDM6B, KHK, KHSRP, KLF4, KLHL4, KLK2, KRT8, KRT84, LALBA, LAMA4, LAMP1, LARP4, LAT2, LDB3, LDLRAP1, LENG8, LGMN, LIMS1, LIPE, LRCH4, LRP2, LRP6, LRRK2, LTBP2, LYN, LYST, MAFB, MAGI2, MAL, MAPK8IP3, MARCO, MAST1, MCAM, MCAT, MCPH1, MCTP1, MED22, MED6, MED8, MEF2A, MEF2D, MEP1A, MID2, MIF, MLKL, MLLT10, MMEL1, MORC3, MSMP, MTPAP, MXRA5, MXRA8, MYADM, MYB, MYLK4, MYO1C, MYO1H, MYZAP, NAA40, NAGA, NBEA, NCAN, NCOA2, NDE1, NECTIN3, NET1, NEURL1, NEXN, NISCH, NLRC3, NOC4L, NOCT, NOL8, NOM1, NPAS3, NR2E3, NTMT1, OAT, OSBP2, OTUB1, P2RY10, PAFAH1B1, PALB2, PALM, PANK1, PANK2, PARVA, PARVB, PCGF3, PDE1B, PDE7B, PDE8B, PDGFC, PEMT, PEX12, PEX5, PGAP2, PGK1, PHC3, PI16, PI4KB, PIM2, PIN4, PLAAT3, PLAUR, PLEC, PNMA1, POGLUT2, POGZ, POLR2C, POSTN, PPIF, PPM1D, PPP1R12A, PPP1R12B, PRDX5, PRLR, PRSS3, PTBP1, PTK2B, PTK7, PTPRD, PTPRM, PTTG1, PUDP, PUM1, RAB15, RAB23, RAB25, RAB4B, RASA2, RASEF, RASIP1, RBMS2, RBPMS, RCCD1, REEP5, RET, RFX1, RGL1, RGS1, RGS18, RHOC, RIDA, RNF14, RNF141, RNF32, ROBO2, RPRD2, RPS4X, RRBP1, RTEL1, RTF1, RTKN, RYR1, RYR3, SAMD3, SC5D, SCEL, SEPTIN5, SEPTIN9, SETD7, SGIP1, SGMS2, SHF, SHH, SHPK, SIAH2, SKP2, SLC30A7, SLC31A2, SMG5, SMG7, SMUG1, SMYD5, SNED1, SNX16, SNX18, SOX6, SP3, SPDEF, SPEG, SPTBN1, SSX2IP, STAR, STX5, SULT6B1, SV2A, SV2B, SVIL, SYNE1, SYT7, SYTL2, TAF11, TAGAP, TAL1, TANC2, TANK, TAOK2, TBCK, TCF12, TECTA, TENM3, TEX2, TFPI2, TGFB3, THAP1, THOC2, THSD1, THSD4, TIAM1, TIMM44, TIMP3, TLE5, TLR3, TMCC1, TMCO6, TMED1, TNIK, TNS2, TOB1, TPM1, TRABD2A, TRAK1, TRIO, TRIP10, TRIP6, TRMT1, TTC22, TTC28, TTC29, TTC7A, TTF2, TTLL1, TXNIP, UBE2F, UBR7, UNC79, UQCC1, VAMP2, VEZF1, VGLL4, VIPR2, VLDLR, VRK2, VSTM4, WAC, WDFY3, WDR26, WNK1, XPO5, YPEL5, ZBED4, ZEB1, ZFPM1, ZMAT4, ZNF592, ZP3, ZP4, ZZEF1
